Paper: PMC7591942
Source: Rummagene, which extracts columns of genes from supplementary tables. Genes are given as human symbols even where the study used another organism, and not in the table's order.

Column: NP2020-8820443.nxml--Brain_region
Caption: decreased EC with cerebellum anterior lobe (CAL) in IG as compared to EG (see **Table 4**)  Locations of the regions showing significantly altered EC with the rACC in IG compared with EG in placebo status (p < 0.05, FDR < 0.05)XCALHPROICPCCMCCSMA
Genes (5): CALR, HP, MCC, SMN1, CRYGD
